Paper: PMC2689446
Source: Rummagene, which extracts columns of genes from supplementary tables. Genes are given as human symbols even where the study used another organism, and not in the table's order.

Column: gm54.nxml--Gene_or_locus
Caption: Multiple mutations involving potassium-channel genes have been associated with familial AF [**1**]  Some recent breakthroughs in atrial fibrillation genetics4q25 (PITX2)6q14-1610q22-24ACEANPConnexin 40 (GJA5)KCNE2KCNH2KCNJ2KCNQ1NPCSCN5A
Genes (8): ACE, NPC1, KCNQ1, SCN5A, NPPA, KCNH2, KCNJ2, KCNE2
